Source: Rummagene, which extracts columns of genes from supplementary tables. Genes are given as human symbols even where the study used another organism, and not in the table's order.

Genes (48): AKAP9, ANK2, CACNA1C, CACNA2D1, CACNB2, CALM1, CALM2, CALM3, CASQ2, CAV3, CTNNA3, DPP6, DSC2, DSG2, DSP, GJA1, GJA5, GPD1L, HCN4, JUP, KCNA5, KCND3, KCNE1, KCNE2, KCNE3, KCNE5, KCNH2, KCNJ2, KCNJ5, KCNJ8, KCNQ1, NOS1AP, NPPA, PKP2, RANGRF, RYR2, SCN10A, SCN1B, SCN2B, SCN3B, SCN4B, SCN5A, SLMAP, SNTA1, TGFB3, TMEM43, TRDN, TRPM4
Column: mmc2.docx-0-Gene
Caption: Table S2

Paper: PMC5741810
